Gene lists read by software from the paper's tables and supplementary files (Rummagene). Names were converted to human gene symbols, whatever the organism studied; row order is not kept.

Genes (33): BACH2, BCL2, BCL6, BIRC3, BTG1, BTG2, CD74, CD83, CLEC2D, CXCR4, DMD, DTX1, DUSP2, ETS1, GADD45B, GRHPR, H2AC6, IRAG2, IRF8, LTB, MS4A1, NCOA3, P2RY8, POU2AF1, S1PR2, SERPINA9, SGK1, SPRED2, ST6GAL1, TCL1A, TMSB4X, UBE2J1, ZFP36L1
Column: oncotarget-03-1308.nxml--Gene_names
Caption: We used a curated subset of these candidate translocation events in our analysis. Figure **3**  Somatic hypermutation and genomic rearrangementsOur observations show that somatic hypermutation commonly occurs in the absence of genomic rearrangements. Even for the BCL2 where aSHM previously reported in the context of (14:18) transclocation, we observed aSHM in the lack of any genomic rearrangment in several casesBCL6BCL2BTG2TMSL2ZFP36L1RHOHSERPINA9CD83SGK1BCL7ABACH2LTBBIRC3HIST1H2ACTCL1AST6GAL1CD74SOCS1IRF8BTG1LRMPIRF4CIITADTX1CXCR4PIM1S1PR2SPRED2PAX5DMDCLEC2DETS1DUSP2POU2AF1GADD45BMS4A1P2RY8GRHPRNCOA3UBE2J1MYC

Genes (40): BACH2, BCL2, BCL6, BCL7A, BIRC3, BTG1, BTG2, CD74, CD83, CIITA, CLEC2D, CXCR4, DMD, DTX1, DUSP2, ETS1, GADD45B, GRHPR, H2AC6, IRAG2, IRF4, IRF8, LTB, MS4A1, MYC, NCOA3, P2RY8, PAX5, PIM1, POU2AF1, RHOH, S1PR2, SERPINA9, SGK1, SOCS1, SPRED2, ST6GAL1, TCL1A, UBE2J1, ZFP36L1
Column: oncotarget-03-1308.nxml--Gene

Genes (428): ABTB1, ACADM, ACSF3, ACTG1, ACTN4, ADAMTS19, ADGRA3, AFF3, AGAP1, AGFG1, AGO1, AICDA, AIM2, AKTIP, ALKBH5, ALOX15B, ALPP, AMOTL1, ANKS1A, AP3M2, AP5Z1, APAF1, APOBR, AQP12A, AQP7, ARAP3, ARID5B, ARL4C, ASCL1, ASMT, ATAD3B, B2M, B4GALNT3, BACH2, BAZ2A, BCAR1, BCHE, BCL11A, BCL2, BCL6, BCL7A, BIRC3, BKGD, BLK, BMPR1B, BTG1, BTG2, C14orf180, C1S, C9orf43, CACHD1, CACNB2, CACYBP, CADPS2, CASP3, CAV1, CBX4, CC2D1A, CCDC88C, CD177, CD276, CD74, CD79B, CD83, CDH2, CDK11A, CELA3A, CENPH, CFHR1, CHMP1B, CHST9, CIITA, CLCNKB, CLEC2D, CLPTM1L, CNTN4, COL21A1, COL23A1, COL25A1, COL27A1, COL3A1, COL4A6, COP1, COPB1, COQ8A, CPEB1, CRIP1, CSMD3, CSN1S1, CTPS1, CTTNBP2, CXCL12, CXCR4, CXCR5, CYBA, CYP1A2, CYP27C1, CYP2D7, CYP4F12, D2HGDH, DCHS1, DDAH2, DDRGK1, DHRS4L2, DLGAP2, DMD, DNAH17, DNMT1, DPEP3, DSEL, DTX1, DUSP14, DUSP2, EBF1, EDA, EEIG1, EGFL7, EGR1, ELMO3, ELOVL7, EPB41L3, ETS1, ETV1, EYA3, EYS, EZR, FAM133A, FAM53C, FAM86B1, FAT4, FBXL16, FBXO25, FCRLB, FHOD1, FNBP1, FOXO1, FSCN1, FSIP2, FUT7, FXN, GAB4, GABRB2, GADD45B, GAK, GALE, GALP, GCNA, GCSAM, GDPD3, GEN1, GFOD1, GGTLC1, GHR, GLB1L3, GLI2, GNAT3, GNAZ, GNG13, GOLPH3, GPER1, GRHPR, GRM5, GSTT2B, H1-2, H1-3, H1-4, H1-5, H2AC16, H2AC17, H2AC21, H2AC6, H2AC7, H2BC11, H2BC17, H2BC21, H2BC5, H3C4, H3C7, H4C11, H4C12, H4C13, H4C9, HAO1, HECW1, HERPUD1, HHIPL1, HINFP, HIRA, HLA-B, HLA-C, HLA-DQB1, HLA-DRA, HLA-DRB1, HLA-DRB5, HMGA2, HNF4G, HNRNPCL1, HOXC8, HS6ST3, HSPA4, IAPP, IDH3G, IFITM3, IGF1R, IKZF3, IL21R, IL4R, INSM2, INTS1, IQGAP2, IRAG2, IRF2, IRF4, IRF8, IRX1, ITPKB, JCHAIN, KANK4, KATNAL1, KCNA4, KCNG2, KCNN4, KCNV1, KIAA1217, KIR2DS2, KIR3DL2, KLF17, KLF2, KLHL10, KLHL6, KRTAP12-4, KRTAP25-1, KRTAP4-11, KRTAP9-9, LEF1, LHX6, LINGO2, LIPC, LRRC7, LRRN3, LTB, LTBP4, LURAP1L, MAD2L2, MAGEB16, MAGEC1, MAGEC3, MAGED1, MAL, MAML1, MAPK12, MAPK14, MEF2B, MFSD11, MGAT3, MIA3, MPDZ, MPEG1, MRPL12, MRPL40, MS4A1, MSANTD2, MTA1, MTG1, MUC4, MYC, MYO1E, MYOD1, NACAD, NAP1L3, NAV3, NBPF20, NCAPG2, NCOA3, NCOA7, NDUFB10, NEU4, NHERF2, NOL8, NT5DC2, OR10G3, OR10S1, OR13A1, OR2A12, OR51B4, OR51E2, OR8U8, OSBPL10, P2RX5, P2RY8, PAK3, PALM2AKAP2, PAX5, PCDH17, PCDHB10, PCDHB2, PCGF3, PDE11A, PDZK1, PGCKA1, PHYHD1, PIK3AP1, PIM1, PLEKHA1, POMZP3, POU2AF1, PPP1R9B, PRB2, PRKN, PRODH, PRSS3, PRTN3, PSPH, PTMA, PTN, PTPRC, PUS7L, RAB38, RAPGEF1, RASGEF1C, RASSF6, RBFOX1, REL, RELB, RFTN1, RFX3, RHEX, RHOH, RNASET2, RNF144B, RPL10L, RPL11, RPS19, RPSA, RRP12, RTN2, RUBCNL, RUNX2, S1PR2, SALL3, SCAMP1, SEMA3G, SEMA4B, SEMA5A, SEMA6D, SEPTIN9, SERPINA9, SFRP4, SGK1, SHOX, SLC13A3, SLC35D2, SLC4A8, SLC66A1, SLC8A2, SLCO1A2, SLCO1B3, SLITRK4, SMC1B, SNAP91, SNX29, SNX6, SOCS1, SP110, SPANXN1, SPHK1, SPRED2, SPRY1, SRSF2, ST6GAL1, STK17B, STK25, SYNDIG1, SYNPR, TASOR2, TBCK, TCHH, TCL1A, TECR, TECRL, TGIF2LX, THBD, TMEM164, TMEM248, TMEM51, TMSB4X, TMTC1, TMTC2, TNFRSF10C, TNFSF8, TOP1, TP53, TP53AIP1, TPBG, TPO, TPSAB1, TRABD, TRAM2, TRIML1, TTC3, TTLL10, TUBB4B, TVP23A, UBE2C, UBE2J1, UCKL1, UNK, USP13, USP44, UTS2R, VAT1L, VPREB3, WDFY3, WDR33, XBP1, XPO1, ZDHHC11, ZFAND2A, ZFP36L1, ZNF101, ZNF32, ZNF354B, ZNF519, ZNF605, ZNF71, ZNF83, ZSCAN9, ZXDA
Column: oncotarget-03-1308-s002.xls-Supplementary_table_1_SHM_targ-Unnamed_1
Caption: and (iv). These are the measures that most commonly used to quantify SHM mutations. **Supplementary Table 1**

Genes (27): BACH2, BCL2, BCL6, BCL7A, BIRC3, BTG1, BTG2, CIITA, CXCR4, DMD, DTX1, DUSP2, ETS1, GADD45B, IRF4, IRF8, MYC, NCOA3, PAX5, PIM1, POU2AF1, RHOH, SGK1, SOCS1, SPRED2, TCL1A, ZFP36L1
Column: oncotarget-03-1308-s002.xls-Supplementary_table_2_-_SHM_tar-Gene_Symbol; oncotarget-03-1308-s002.xls-Supplementary_table_2_-_SHM_tar-Ensembl_Gene_ID
Caption: and (iv). These are the measures that most commonly used to quantify SHM mutations. **Supplementary Table 1**

Genes (84): ADAMTSL3, AKAP8, ANKLE2, B2M, BCL10, BCL2L10, BCL6, BCL7A, BRSK1, BTG1, BTG2, CAMTA1, CARD11, CCND3, CD36, CD58, CD70, CD79A, CD79B, CDC50A, CDKN2A, CREBBP, DCHS1, DPYD, DSC3, DUSP9, EP300, ETS1, EZH2, FAS, FBXO31, FOXP1, GNA13, GRB2, H1-2, HLA-C, HMGB1, HNF1B, IGSF3, IKZF3, ING1, IRF4, IRF8, KDM2B, KLF2, KLHL6, MAGEC3, MDM2, MED12L, MEF2B, MYC, MYD88, MYO1G, MYOM2, NOTCH1, OFD1, PIM1, PMS1, PRDM1, PTEN, RASGEF1A, REL, RESF1, RHOH, RTL9, SERPINA1, SGK1, SMARCA1, SOCS1, SPECC1, SPIB, STAT3, STAT6, TLL2, TNFAIP3, TNFRSF11A, TNFRSF14, TP53, TRAF2, TRAF3, TRAF5, TSC22D1, ZNF521, ZWILCH
Column: oncotarget-03-1308-s002.xls-Supplementary_table_3_-_DLBCL_r-BCL2
Caption: and (iv). These are the measures that most commonly used to quantify SHM mutations. **Supplementary Table 1**

Genes (21): BACH2, BCL2, BCL6, BCL7A, BTG1, BTG2, CD74, CIITA, DTX1, ETS1, IRF4, IRF8, LTB, MYC, P2RY8, PAX5, PIM1, RHOH, SGK1, SOCS1, TCL1A
Column: oncotarget-03-1308-s002.xls-Supplementatry_table_4_-_SHM_ta-Gene_Names
Caption: and (iv). These are the measures that most commonly used to quantify SHM mutations. **Supplementary Table 1**

Paper: PMC3717795
